Paper: PMC10501025
Source: Rummagene, which extracts columns of genes from supplementary tables. Genes are given as human symbols even where the study used another organism, and not in the table's order.

Column: 44192_2023_35_MOESM1_ESM.docx-2-Gene_Symbol_Gene_Name
Caption: Supplementary file1 (DOCX 190 KB)
Genes (8): ACSM3, AHCYL2, AK2, GSK3B, PRKCB, PRKCI, RBM3, TBL1XR1
